Paper: PMC10792895
Source: Rummagene, which extracts columns of genes from supplementary tables. Genes are given as human symbols even where the study used another organism, and not in the table's order.

Column: 12874_2024_2144_MOESM2_ESM.docx-0-pj
Genes (7): EXOSC2, EXOSC9, EXOSC10, MRPL28, EXOSC6, EXOSC8, EXOSC1
